Paper: PMC9632288
Source: Rummagene, which extracts columns of genes from supplementary tables. Genes are given as human symbols even where the study used another organism, and not in the table's order.

Column: Table1.DOCX-0-Up-regulated_genes
Caption: Click here for additional data file
Genes (384): SEMA6A SLC22A3 ZNF253 COL9A1 BLM FGF2 EPB41L4B FABP4 SLC35F2 WNT5A ETS2 CCR6 SLC7A2 RPS6KA1 AREG NRP2 SAA2 SGO1 CDC20 CANX YPEL1 GALNT3 ELN PAK6 INAVA PGF MASP2 NEFL PBK JPH3 BATF3 GNG11 CHP2 DNER CCL8 CCNB1 S100A8 ASCL2 HELLS EPCAM MCM5 GPRC5B IL13 PPBP MAGEL2 ITGA2 MAT1A IL36G F12 KIF20A E2F3 EHF NETO2 CDC6 BMPER AUNIP LMO2 CXCL8 H4C4 INHBA GFPT2 SLC7A1 ATAD2 CD37 ANPEP TNFRSF12A C1QTNF1 VEGFA PMAIP1 PTPRE ERCC6L RUNX2 TRIM36 CCL7 RASD1 CXCR3 CHST6 ICAM1 PCDHB11 KLK3 CCL13 NPPC PIMREG SMPDL3B PTGS2 EREG MMP7 TOP2A STEAP1 SLC7A7 IL6 RAMP3 CENPE SPINK5 CXCL9 ABL1 S100A9 TGFB2 BRCA1 NAMPT CDC25A PURG EXO1 TDO2 ITGB3 ANLN SOX4 EPHB2 FOXA3 PLG BID CXCL11 ARHGAP25 LAT2 HTR7 MYB TNF MMP12 PMEL LMNB1 GRM8 IL32 SLC2A1 IL11 TP63 CDK2 UGT1A8 CELSR2 PCDH19 PENK SPC25 LPAR4 IDO1 ONECUT2 THBS1 CD163 CCL4 IL24 PRODH AMIGO2 IL21 RASL12 CCL19 TPH1 CCL5 TACC3 PERP MYOCD PIM2 ITGA1 GLDC OSM CA12 MKI67 IL12A DRD4 ACTA1 BRCA2 ASGR1 PDE4D CCL15 MXRA7 RASGRP1 EBI3 MMP10 VRTN CHAD LIF GPR160 MYOD1 CCL26 VCAM1 E2F1 NFE2L3 TNFRSF8 TFR2 ALPK3 VAV3 CCL11 LRRC15 RAP1GAP2 CLDN11 LTBP1 PDLIM7 LDHA GINS2 ASB1 MYEF2 HBEGF IL23A CENPU SELE RAD51 C3 RHO AVPR2 IL1A GCH1 STOX2 TMSB15A PARM1 PMEPA1 TLR2 TIMP1 GPR19 TNFRSF1B RETN NCAM1 FXYD6 CXCL5 VEGFC CCL2 IL4 NTF3 SERPINC1 PLK1 LOXL2 MYC CFLAR LRIG1 CXCL6 KIF1A IL12B ETS1 KLRB1 ANGPT1 IL17A CNTN2 IL1RN GDF9 FANCA CCL3 NFKB1 PLAAT2 KCNS3 CACNA1H ATP1A2 GALNT17 GABRB1 CDH15 CCL20 PLK4 PFKFB3 FANCD2 SCT ALOX15 PAX8 PRKDC CA9 HEYL FTH1 KYNU MMP13 DTL IGFBP7 PDPN ADAMTS4 CD79A NRG1 CCDC181 KCNE5 TFPI2 ZIK1 ESRP1 IL17F FZD3 TNFAIP6 HK2 MMP1 NR4A2 PCYT1B MCAM BUB1 RLN1 UBASH3B MMP3 NLGN4X ZNF711 PFN1 CXCR4 CDC25C PRL ARHGEF16 CLIC6 CXCL1 PDE3B LRRN3 PFN3 BUB1B DEPDC1B IGFBP1 TBX3 UBD DLGAP5 GPAM SLC16A3 FST RAD51AP1 IGF2BP1 TSPAN13 CHD7 CXCL3 SOD2 OIP5 ELF3 ADGRB1 BTG1 GDAP1L1 SOX3 CD209 CLGN WNK3 NRXN3 IL1B RASL11B LY96 LYVE1 GABRB3 AKR1B1 PLCB4 HMMR COL8A1 CLDN3 MPL PTBP2 VSIG4 SALL4 IL17B UGT1A6 GIMAP8 COL10A1 STRBP IL19 ANKRD1 HTR1D LTB BACE2 IFI44L MMP9 RLN2 CSF2 TNFAIP8 GDNF CYP2F1 IL18 SOX9 NFKBIA SOX11 GDF6 CXCL2 PCDHB12 NEFM PCSK1 COL3A1 CCNA2 IL17C CXCL13 CSF1R TMEM132A NOD2 SLC35F1 NKAIN1 ADRA2A SERPINE1 ADIPOQ SDC4 SOX10 SUCO CXCL10 NAP1L2 EME1 SERPINB2 SPDL1 GPR27 FAM184A ESPL1 SELP WWC1 DACT1 PTAFR STC1 CDH2 CSF3 CD38

Column: Table1.DOCX-0-Down-regulated_genes
Caption: Click here for additional data file
Genes (372): LDB2 VCX2 IFNG SELENOP BMP4 ENTREP1 CTLA4 EFNA1 CD28 SYT13 ADAMTS5 PDE9A EXPH5 CTNND2 GULP1 IL7 ZEB1 KRT19 SNX10 CCL21 FAM149A TGFB3 SPP1 TOX GLS2 GPD1 SOX10 PRELP ZNF676 ATP2B4 DHDH ACSBG1 NOG IL10 NGEF KCNMB4 CASQ1 NPR1 MAP1LC3C BCL2L13 CHGA TNFSF10 ST14 RNF130 SPTB PROK2 ACAN C5AR1 PMEL IL6R CCL22 EPHX1 VWF ITGA9 VIT MRPL2 MFAP5 STOM CCR3 TNNC2 RASL12 RSPO3 APOC1 BRINP1 SOHLH2 CCR1 COL9A2 COL15A1 ERBB3 ERC2 GNG4 NAALAD2 SGCG CD3G CCN3 FGF6 SMPDL3B ANXA3 ACVR2A RIMS3 RAI2 MZB1 CELSR1 SYT4 F11R PERP BCAM SLC29A2 IL25 IGFBP6 NPTX2 LRRN4CL SH2D3C NECAB1 NOX1 IDH1 CES1 CLEC1A PALD1 CD40LG HGF CD5 CD244 CHRNA3 SOX8 CCR5 FSD1 MFAP4 PTCH1 SNED1 MS4A1 MPPED2 FZD8 CLEC3B COL14A1 CDC50B S100A10 MYBPH ANXA4 CHRM2 CIB2 ACTC1 ADRA2C KRT18 OCLN FGFBP1 RAP1A SMOC2 STOX2 TLR1 PLAC8 TNNT2 COL9A3 DSG2 IGFBP5 CLCA2 IL9 KIT KRT14 PARD6A SLC25A4 TNNI2 H2AC4 SYT1 MYL1 TMCC3 TDRKH VAT1L SNTG2 CDH1 GDF5 FGFR3 MSTN SELE GABRA5 ESR1 RIPOR2 OGDHL IL15 CHI3L1 TGFBR3 NLGN3 ACACB THBS3 SPMIP3 NR3C2 SYNE2 PACSIN1 CHST8 PGCKA1 COL2A1 MGP PHYHIP DCLK1 RSAD2 REEP1 NODAL SEMA3F PODXL TNNI3 IL16 SEMA5A AHNAK CD24 LRRC8B MYLIP PPL S1PR1 RGMA MYL4 PTH1R SERPINB4 RETN CILP2 ADCY1 ABCG1 PTK2B IL22 FOXG1 C3AR1 IFNA4 SCARA5 FSTL4 RLN1 AMOT SLC40A1 AIM2 CAMK2N1 OMD CD72 BCL2 EFEMP1 FAT3 IL5 SDC1 STMN3 SOD3 A2M ATP1A2 CD7 CHDH SHROOM2 PPP2R1B RNF125 FABP6 FZD5 AQP1 APOL6 TWIST1 AGTR1 HS3ST2 PDGFD ATP5PB INPP5D KCND2 SOSTDC1 COL5A3 HEY2 EPYC FGF18 GHR COL11A2 TXNIP LPL TUBB1 ANXA11 GSC SLC14A1 VEGFD ARAP2 PDE6B PTGIS L1TD1 COMP AQP2 NOS1AP SLCO4A1 CDKN1C RALGPS1 KDR CD69 TGFB1 SCT PDGFRB RHOJ EPO DLGAP1 IL17RD PCDH7 RNF128 NTF4 CKMT1B OTULINL CA14 IGF2 ACVR2B FCGR1A VCX3A F2RL1 JAG1 RHOH TCL1A ALAS2 DCN SOX11 EPHB6 ST6GAL1 SCIN ADD2 IL1R2 PLPP3 ADGRG2 SCNN1A NEURL3 NQO1 CXADR IGF1 AHSG RAB6B ARHGAP26 SLC15A1 ADIPOQ SFRP1 CDH5 CTSV CCL23 PRKCB ANGPT2 SLCO1B1 ADAMTS8 IMPA2 ANKH MAP2K6 AMBP CRYAB OGN RARA PRDM14 COX6A2 DAPK1 WNT11 PAX1 CRHR1 NDUFA5 KHK ANGPTL1 RPRM SLC39A10 LEP CD86 PDE5A ADAMTS15 CDS1 BSPRY CDKN2C HLA-DRA HTRA1 ANAPC10 ADRA2B SHISA2 PRDM13 PRRX1 DPYS HHIP SLC44A1 IGSF9 TEK KCNB1 DSC2 ADH1B ASPN TPSAB1 SCRG1 CUX2 OR2A7 NRXN3 DAAM2 ADGRG6 PLG MAB21L2 FCER1A CFAP95 ROR1 LSP1 MYO7A CYP4F8 ITGBL1 BMP5 TNFSF13B PADI2 IL12RB1 PLA2G3
